Paper: PMC10314926 (part 2 of 4)
Gene lists read by software from the paper's tables and supplementary files (Rummagene). Names were converted to human gene symbols, whatever the organism studied; row order is not kept.

Column: 41420_2023_1521_MOESM11_ESM.xlsx-up_SW1990-SH_vs_SW1990-NC-Unnamed_30
Caption: It has been confirmed that enhanced mRNA transcription is positively correlated with NSUN**2**  Supplementary Table2
Genes (1493): AATF, ABCA4, ABCA7, ABCB1, ABCB9, ABCF2, ABCG1, ABHD11, ABHD14A, ABI3BP, ABLIM3, ACACA, ACAD10, ACER3, ACOT11, ACRBP, ACSBG2, ACSF3, ACSL5, ACVR1, ACYP1, ADAM28, ADAM33, ADAMTS4, ADAMTS6, ADAP1, ADCY2, ADGRG2, ADGRG5, ADGRG6, ADI1, ADPRM, AFAP1L2, AFG2B, AGAP4, AGFG2, AGK, AGPAT3, AIFM2, AK7, AKAP12, AKNA, AKT3, ALDH16A1, ALDOA, ALG1, ALG10, ALG12, ALOX12, ALOX12B, AMACR, AMD1, AMH, AMIGO1, AMMECR1, AMPD3, AMZ1, ANAPC10, ANGEL1, ANK1, ANKMY1, ANKRD23, ANKRD39, ANKS6, ANO4, ANO7, ANO9, ANXA8, AP2A2, AP5S1, AP5Z1, APBB1, APC2, APOB, AQP7, AREG, ARHGAP11A, ARHGAP23, ARHGAP28, ARHGAP31, ARHGAP39, ARHGAP4, ARHGAP6, ARHGEF3, ARHGEF39, ARHGEF40, ARHGEF6, ARID5A, ARL13B, ARL3, ARMC2, ARMC7, ARMH4, ARPC1B, ASAP2, ASL, ASPG, ASZ1, ATF7IP2, ATG16L2, ATG5, ATG7, ATG9B, ATP11C, ATP6V0A2, ATP6V1E2, ATP7B, ATP8B3, ATXN7, ATXN7L1, AVIL, AXDND1, AXIN2, B3GAT3, B3GNT3, BAIAP2L2, BARD1, BBOF1, BBS1, BBS12, BCAS4, BCKDK, BDH1, BEAN1, BEST4, BICRA, BIRC5, BLOC1S2, BLVRA, BMERB1, BMF, BMP2, BMPR2, BNIP3L, BNIPL, BOLA1, BORCS5, BORCS6, BRD2, BRD3OS, BRF2, BRSK1, BSCL2, BTN3A1, BTN3A2, C11orf68, C13orf46, C17orf113, C19orf44, C19orf47, C1QL4, C1QTNF1, C1orf116, C1orf167, C1orf174, C1orf21, C1orf56, C20orf96, C2CD4C, C4BPA, C4orf50, C6orf132, C7orf25, C8orf58, C9orf43, CA11, CAB39L, CABLES2, CACNA1B, CACNA1D, CACNA1G, CADPS2, CALML4, CAMK1, CAMK2A, CAMSAP3, CAPN5, CARNS1, CASP10, CASP14, CASP9, CASZ1, CATSPERG, CCDC125, CCDC136, CCDC157, CCDC180, CCDC186, CCDC28A, CCDC33, CCDC57, CCDC61, CCDC71L, CCDC88C, CCHCR1, CCNB2, CCNQ, CD19, CD226, CDC42BPB, CDH12, CDH24, CDHR4, CDK7, CDKL1, CEACAM16, CEACAM19, CEBPA, CECR2, CELF2, CELF5, CENPE, CENPN, CENPO, CENPP, CEP250, CEP295NL, CEP89, CERK, CES3, CFAP251, CFAP43, CFAP44, CFAP45, CFAP58, CFAP70, CGNL1, CHD5, CHDH, CHL1, CHMP6, CHRNB4, CIAO3, CIBAR1, CIC, CIITA, CIMAP1C, CKMT1B, CLBA1, CLCC1, CLCN4, CLCN6, CLCNKB, CLDN7, CLDND2, CLIP4, CLMB, CLMN, CLPTM1, CMYA5, CNFN, CNGB1, CNKSR1, CNPY4, COG8, COL13A1, COL17A1, COL27A1, COL4A3, COL5A1, COL5A3, COL6A2, COMMD5, COMP, COPS7B, COPS8, COQ10B, COQ7, COX14, COX16, COX6B1, CPEB1, CPED1, CPQ, CPTP, CRADD, CRB2, CRB3, CREB3, CRLF3, CROCC2, CRTC1, CRYBG2, CRYBG3, CSF1, CSF1R, CSK, CSMD3, CSNK1G2, CSPG5, CT45A5, CTAGE15, CTAGE6, CTAGE8, CTCFL, CTDP1, CTNS, CTSV, CTU1, CUZD1, CXCL16, CXCR4, CXXC4, CYB561, CYB561A3, CYB5D1, CYB5D2, CYP11A1, DBNDD2, DBNL, DCAKD, DCDC1, DCP1B, DCTN2, DCTPP1, DDTL, DDX19A, DDX39A, DDX51, DECR1, DEMA1, DENND1B, DENND2B, DENND2C, DENND6B, DEPDC5, DES, DGKE, DGLUCY, DHRS1, DHRS13, DHRS7, DHX34, DIPK1A, DISC1, DISP1, DISP2, DLG2, DLX3, DLX4, DMAC2, DMRTA2, DNAAF10, DNAAF4, DNAH3, DNAH8, DNAJA3, DNAJC19, DNAL4, DNASE1, DNM3, DNMT3B, DOCK11, DOK4, DPM2, DPM3, DPYD, DRC10, DRC12, DRC3, DRC9, DRGX, DSCAML1, DTX2, DUOX1, DUOX2, DUSP22, DYNLL2, DYRK2, DYSF, DZANK1, EDAR, EDRF1, EEF1AKMT3, EEF1AKMT4, EFEMP2, EFNA3, EFNA5, EGR2, EIF2B2, EIF4EBP2, EIPR1, ELAVL1, ELK1, ELMOD3, ELN, EMC4, EMG1, EMILIN2, ENOSF1, ENTPD5, EPB41L1, EPB41L4A, EPB41L5, EPHA5, EPHX2, EPS15L1, ERAP1, ERBB4, ERCC5, ERCC6L, ERG, ERMAP, ERVV-2, ESPNL, ETFB, ETNK2, EXOSC5, EZH2, F8, F8A3, FAAP100, FAM111B, FAM114A2, FAM120C, FAM156B, FAM161A, FAM161B, FAM174A, FAM174B, FAM177B, FAM53A, FAM86B2, FBLIM1, FBLN2, FBXL22, FBXO17, FBXO34, FBXO6, FBXW9, FFAR2, FGD1, FGD3, FGF12, FGF22, FGFBP3, FGFRL1, FHAD1, FHDC1, FHL1, FIG4, FIGN, FIZ1, FLVCR2, FLYWCH1, FMNL3, FOXB1, FOXD2, FOXE1, FOXL2NB, FOXP4, FRAT1, FRMD4A, FRMD4B, FSCN3, FSD1, FUCA2, FXN, FXYD3, GABRB3, GAGE12C, GAGE12G, GALK1, GALNS, GALNT16, GANC, GARRE1, GATA1, GATA2, GATA6, GATD3, GBA1, GBA2, GBP2, GCAT, GCDH, GCFC2, GDF11, GDF9, GDPGP1, GEMIN7, GET4, GFI1, GFI1B, GFOD1, GGNBP2, GGT1, GIPC3, GIPR, GKAP1, GLIS2, GLP2R, GM2A, GMEB1, GNA11, GNB1L, GNG7, GNMT, GNPDA2, GOLGA6L7, GOLGA7B, GPHRA, GPLD1, GPN2, GPR146, GPR151, GPR19, GPR3, GPR37, GPR37L1, GPRC5C, GPRC5D, GRAMD4, GRHPR, GRIN3A, GRIP2, GRK1, GRM1, GRPR, GSK3A, GSN, GSR, GSTCD, GSTK1, GSTM1, GTF2H5, GTF2IRD2, GZF1, H2BC11, HARBI1, HAUS7, HAVCR1, HDAC11, HDIP1, HEATR4, HEBP2, HES1, HEXIM2, HFE, HHIPL2, HIRA, HMCN1, HNF4A, HOGA1, HOXA9, HOXB13, HOXB7, HOXD10, HOXD3, HPS6, HSD17B1, HSD17B7, HSPBP1, HTRA1, HTRA3, HYAL3, IBA57, IFFO1, IFFO2, IFI27L1, IFIT1, IFNLR1, IFT20, IFT22, IGFBP1, IGFN1, IGSF1, IGSF9B, IL10RB, IL11, IL11RA, IL17RA, IL1R1, IL6, ILKAP, IMPG2, INA, INAFM2, ING1, ING4, INHBA, INPP4A, INPP5A, INPP5E, INPP5F, INTS3, INTS5, IPO11, IPO13, IQCN, IQSEC2, IRAK1BP1, IRAK2, IRS1, ISL1, ISM2, ITGA10, ITGA2, ITGA2B, ITGAX, ITGB8, ITPA, JAKMIP3, KALRN, KAT14, KAT8, KATNA1, KCND1, KCND3, KCNH4, KCNIP2, KCNIP3, KCNJ18, KCNK3, KCNMB3, KCNU1, KCTD11, KCTD19, KDM8, KGD4, KIAA0753, KIAA1549L, KIAA1614, KIF16B, KIF24, KIF26B, KIF27, KIF2C, KIF9, KLC3, KLC4, KLHDC7B, KLHDC9, KLHL21, KLHL25, KLHL30, KLLN, KLRG1, KNDC1, KRABD2, KRABD3, KRT15, KRT86, KRT9, KYAT1, LAGE3, LAMA2, LAPTM5, LAT2, LBX2, LDLRAD4, LEKR1, LGI3, LGR6, LHFPL6, LHPP, LHX4, LIG1, LIN52, LIPH, LIPT2, LMF1, LMTK3, LONRF2, LOX, LRIG3, LRMDA, LRP1, LRP2BP, LRP8, LRRC1, LRRC14, LRRC15, LRRC2, LRRC27, LRRC37A3, LRRC73, LRRC75A, LRRC8E, LRRN4, LRSAM1, LSM4, LSMEM1, LSMEM2, LTB4R, LTBP2, LTK, LTO1, LVRN, LYG1, LYPD5, LYPD6B, LYPD8, LYPLA2, LYRM4, MAB21L4, MAF1, MAFB, MAFK, MAK, MAK16, MALL, MAN2B1, MAOB, MAP1A, MAP1LC3A, MAP3K15, MAP3K5, MAPK8, MARVELD2, MASP1, MAST3, MAST4, MATCAP1, MATR3, MBD3, MBP, MC1R, MCAT, MCC, MCRS1, MDC1, MDFI, MDGA1, MED11, MED12L, MEF2A, MEIOB, MEIS3, MELTF, MEOX1, METAP1D, METTL17, METTL21A, METTL25, METTL27, METTL2B, MEX3A, MICALL1, MICB, MIMS2, MINDY4, MIPOL1, MISO1, MKKS, MLLT11, MLLT6, MMP24, MMP9, MNMIP1, MOCS3, MON1A, MORN1, MPHOSPH6, MPV17, MRNIP, MROH7, MRPL45, MRPS17, MRPS25, MSH3, MSH5, MSI1, MSMO1, MST1R, MT4, MTG1, MTMR7, MTNAP1, MTRES1, MUC1, MUC12, MUC5B, MUL1, MUTYH, MYCL, MYH10, MYH3, MYH8, MYL5, MYLIP, MYO18A, MYO1A, MYO7B, MYOM3, MYT1L, NAA10, NAIF1, NALCN, NALF1, NAT16, NBPF11, NCAPH, NCCRP1, NCKAP5, NCR3LG1, NDRG4, NDUFC2, NECTIN1, NECTIN2, NEURL1, NFKBIE, NFX1, NHEJ1, NHLH1, NHLRC4, NINL, NKAIN4, NKD2, NKX2-1, NKX3-2, NLE1, NLGN3, NLRC5, NME6, NMNAT1, NOL12, NOL4L, NOP14, NOS1AP, NOSTRIN, NOVA1, NOVA2, NPAS1, NPHP3, NPIPA5, NPIPA8, NPIPB11, NPIPB13, NPIPB15, NPIPB3, NPIPB5, NPIPB6, NPIPB9, NPRL3, NPTXR, NR4A3, NRG1, NRG2, NRK, NT5DC3, NTAN1, NTN1, NTSR1, NUBP1, NUCB2, NUDT13, NUDT16L1, NUFIP1, NUMBL, NUTM2A, NUTM2G, NVL, OCA2, ODAD4, OGFOD3, OLFM2, OR1F1, ORAI2, ORAI3, OSGIN1, OSR2, OVCH1, OXSM, P2RX7, P2RY2, P2RY6, P4HA3, P4HTM, PABPC1L, PADI1, PADI3, PAEP, PALM2AKAP2, PAMR1, PAPPA2, PAQR6, PARP3, PARS2, PBX1, PCDH7, PCGF3, PCLO, PCP2, PDAP1, PDCD2, PDE4C, PDGFRA, PDLIM2, PDP1, PDZK1, PEG10, PELI3, PELP1, PET100, PEX11B, PEX11G, PEX12, PEX19, PFKFB1, PFKFB3, PFN2, PGBD5, PGF, PHF1, PHF21B, PHLDB3, PHTF1, PHYH, PHYHIP, PIF1, PIGZ, PIK3C2G, PILRA, PINX1, PIR, PISD, PITX1, PITX2, PIWIL4, PKIB, PKN3, PLA2G6, PLAT, PLB1, PLCB2, PLCG2, PLCH2, PLD4, PLD6, PLEKHG1, PLEKHG3, PLEKHG5, PLEKHO1, PLOD2, PLXNB1, PLXNB3, PMEL, PMEPA1, PNKD, PODNL1, POGLUT3, POLD4, POLDIP3, POLR1G, POLR2F, POLR2J2, POLR2J3, POU5F1, POU5F2, PPFIBP2, PPIL6, PPM1J, PPM1N, PPP1R3B, PPP1R3E, PPP1R9A, PPP2R2B, PPP2R2C, PRADC1, PRDM15, PRIMPOL, PRKCG, PRKG1, PRORP, PRPF18, PRR7, PRRC2A, PRRT3, PRSS12, PRSS56, PRX, PSG5, PSPC1, PSPN, PTDSS2, PTER, PTK6, PTPN18, PTPN9, PTPRD, PTPRH, PTRHD1, PXMP2, PXN, PXYLP1, PYCR3, PYURF, R3HCC1, RAB36, RAB40B, RAB40C, RAB5C, RABEP2, RABEPK, RABIF, RAD51, RALGAPA2, RALGDS, RALGPS1, RAPGEFL1, RASA4B, RASSF5, RBFA, RBKS, RBM19, RBM20, RBP5, RCE1, REC8, RFLNB, RFX1, RGL3, RGS9BP, RHBDF2, RHBDL2, RHEBL1, RILPL1, RIMBP3, RINL, RLIG1, RND3, RNF122, RNF157, RNF207, RNF212, RNF24, RNF6, ROBO3, ROBO4, RORB, RORC, RP2, RPAP3, RPH3AL, RPP14, RPP25, RPP25L, RPS17, RPS18, RPS6KA2, RPS6KA5, RPS6KB1, RRAGA, RRAS2, RRS1, RSPH3, RTN2, RUNX1, RUNX3, RYR1, S100A3, S100A5, S1PR4, SACK1A, SACK1B, SACK1E, SACK1G, SAMD10, SAMD9, SAMD9L, SAMHD1, SAMTOR, SARM1, SCAPER, SCLT1, SCUBE1, SDCCAG8, SDHAF1, SDHAF2, SEC11C, SEC13, SEC14L4, SECTM1, SELENOH, SELENOO, SELPLG, SEMA3A, SEMA3G, SEMA6A, SEMA6C, SERINC4, SERINC5, SESN3, SETD4, SFXN5, SGK2, SH2D6, SH3PXD2B, SH3RF3, SH3TC1, SH3TC2, SHB, SHFL, SHOC1, SHPK, SIK1, SIK3, SIRT5, SIRT6, SIVA1, SIX4, SKOR1, SLC12A1, SLC12A3, SLC12A5, SLC15A4, SLC16A6, SLC22A1, SLC22A23, SLC22A5, SLC25A12, SLC25A19, SLC25A25, SLC25A28, SLC25A53, SLC27A1, SLC27A6, SLC29A4, SLC35A4, SLC35E4, SLC38A7, SLC45A4, SLC52A3, SLC5A10, SLC6A7, SLC71A1, SLC9A5, SLC9A7, SLC9A8, SLCO1B3, SLCO1C1, SLCO3A1, SLIT2, SLITRK5, SLX4IP, SMAD6, SMAD9, SMIM13, SMIM24, SMIM7, SMTN, SMUG1, SNAPC1, SNED1, SNRPN, SNX15, SNX22, SOCS2, SORCS1, SORL1, SOX11, SOX7, SP100, SP140L, SPATA12, SPATA24, SPATS2L, SPDYE5, SPEF2, SPEG, SPIN2A, SPINDOC, SPMAP2, SPMIP6, SPOCK1, SPRED1, SPRYD4, SPTBN4, SPTBN5, SQOR, SRA1, SRBD1, SRD5A3, SRRM5, SS18L1, SSC4D, SSC5D, ST3GAL1, ST3GAL2, ST3GAL3, ST6GAL1, ST6GALNAC6, STAG1, STAG3, STARD10, STARD9, STC1, STEAP3, STIMATE, STING1, STK35, STK36, STK39, STMN3, STRA6, STRBP, STX2, STX5, SUFU, SUGCT, SULT1A3, SULT2B1, SUMO3, SUSD6, SUV39H1, SVBP, SYCE2, SYN1, SYNC, SYNGAP1, SYNM, SYNRG, TACC2, TACR1, TADA1, TADA2A, TAF15, TAF3, TAF4, TAFA4, TALDO1, TANK, TAP2, TARS3, TAX1BP3, TBC1D10A, TBC1D17, TBC1D3C, TBC1D3D, TBC1D3E, TBC1D3L, TBCE, TBL2, TCF20, TCF4, TCF7L1, TCHP, TCP10L, TEAD3, TENM2, TENM3, TENT5B, TERT, TFAP2E, TFEB, TGFA, TGFB2, THAP3, THAP6, THEM4, THEM5, THTPA, TIAM2, TIGD6, TIRAP, TJP1, TJP2, TK2, TKFC, TLCD3A, TLCD3B, TLE2, TLE3, TLE6, TM4SF19, TMC6, TMC7, TMC8, TMEM102, TMEM106A, TMEM109, TMEM121, TMEM132B, TMEM134, TMEM143, TMEM14A, TMEM175, TMEM18, TMEM184A, TMEM187, TMEM192, TMEM200B, TMEM225B, TMEM234, TMEM242, TMEM255B, TMEM38A, TMEM39B, TMEM45B, TMEM51, TMEM53, TMEM79, TMEM80, TMEM97, TMPPE, TMPRSS3, TMPRSS9, TNC, TNFRSF10A, TNFRSF14, TNFSF14, TNK2, TNRC6C, TNS2, TNS4, TNXB, TOGARAM2, TOLLIP, TOM1, TOM1L2, TOMM34, TOP6BL, TOX, TP73, TPCN2, TRABD, TRADD, TRAM2, TRANK1, TRAPPC5, TREX2, TRIAP1, TRIB3, TRIM16, TRIM3, TRIM46, TRIM62, TRIM7, TRIML2, TRMT2B, TRMT6, TRPM2, TRPM3, TRPV1, TRPV3, TSC2, TSEN2, TSLIG1, TSLIG3A, TSPAN14, TSPAN18, TSPO, TSPYL4, TST, TTC21A, TTC4, TTC9, TTLL6, TTN, TTYH3, TUBD1, TUBGCP5, TWIST2, UBE2J2, UBL4A, UBXN11, UCN, UCN2, ULBP2, UNC5B, UPK1B, UPP1, UPRT, UQCR11, USF3, USP28, USP38, USP43, USP45, USP46, VAMP1, VAV1, VCX2, VEGFB, VEGFC, VIPR2, VIT, VKORC1, VMA12, VMAC, VPS33B, VRK2, VRK3, VSIR, VWA1, VWF, WARS1, WBP4, WDR20, WDR31, WDR37, WDR59, WFDC3, WNT11, WNT2B, WWC3, XDH, XYLB, YJU2B, YPEL2, YTHDC1, YWHAE, ZBED6, ZBTB18, ZBTB42, ZC3H11A, ZC3H12B, ZC3H12C, ZC3H6, ZCWPW1, ZDHHC11, ZDHHC14, ZDHHC21, ZDHHC4, ZFP14, ZFP37, ZFP41, ZFPM1, ZFR2, ZFYVE1, ZFYVE26, ZG16B, ZKSCAN3, ZNF112, ZNF114, ZNF16, ZNF169, ZNF180, ZNF219, ZNF221, ZNF222, ZNF223, ZNF23, ZNF232, ZNF250, ZNF268, ZNF274, ZNF286A, ZNF30, ZNF320, ZNF337, ZNF341, ZNF395, ZNF41, ZNF410, ZNF428, ZNF44, ZNF440, ZNF444, ZNF467, ZNF473, ZNF480, ZNF484, ZNF506, ZNF511, ZNF517, ZNF530, ZNF548, ZNF552, ZNF564, ZNF571, ZNF575, ZNF576, ZNF585B, ZNF594, ZNF599, ZNF611, ZNF613, ZNF614, ZNF619, ZNF670, ZNF689, ZNF713, ZNF724, ZNF736, ZNF771, ZNF772, ZNF787, ZNF81, ZNF821, ZNF831, ZNF852, ZNF860, ZNF862, ZP3, ZSCAN12, ZSCAN22, ZSCAN26, ZSWIM3, ZSWIM5, ZSWIM7, ZXDA

Column: 41420_2023_1521_MOESM11_ESM.xlsx-down_SW1990-SH_vs_SW1990-NC-Unnamed_7
Caption: It has been confirmed that enhanced mRNA transcription is positively correlated with NSUN**2**  Supplementary Table2
Genes (2077): AAMP, AARS1, AARS2, AASS, AATF, ABAT, ABCA10, ABCA13, ABCA4, ABCB1, ABCB6, ABCB8, ABCB9, ABCC11, ABCC8, ABCF2, ABCG1, ABHD14A, ABHD6, ABLIM3, ABO, ABRACL, ACACA, ACER2, ACOT1, ACRBP, ACSL5, ACSM3, ACSS1, ACTA2, ACVR1, ACVRL1, ADAM28, ADAM32, ADAMTS10, ADAMTS15, ADAMTS4, ADAMTS6, ADAMTS8, ADAMTSL5, ADAP1, ADAP2, ADARB2, ADCY2, ADD2, ADGRB1, ADGRB2, ADGRG2, ADGRG5, ADGRL1, ADGRL4, ADM2, ADORA2A, ADPRH, ADPRS, ADRA2C, ADRB1, ADRB2, ADTRP, AFG1L, AFG2B, AGAP9, AGFG2, AGK, AGMAT, AGPAT3, AIFM2, AIG1, AJAP1, AKAP6, AKNA, AKR1B10, AKR7A2, AKR7A3, AKT3, ALB, ALDH16A1, ALDH1A3, ALDH3A1, ALDH3A2, ALDH4A1, ALG12, ALKBH8, ALOX12, ALPK2, ALYREF, AMACR, AMD1, AMIGO1, AMMECR1, AMPD3, AMZ1, ANGEL1, ANK1, ANK3, ANKDD1A, ANKMY1, ANKRD13D, ANKRD16, ANKRD31, ANKRD39, ANKS6, ANO3, ANO4, ANO7, ANOS1, AOC3, AOX1, AP2A2, AP5Z1, APC2, APOB, APOBEC3F, APOL1, APOL6, APRT, AQP7, ARAP2, ARAP3, ARC, AREG, ARFGAP2, ARG2, ARHGAP11A, ARHGAP23, ARHGAP26, ARHGAP28, ARHGAP33, ARHGAP39, ARHGAP4, ARHGAP6, ARHGAP8, ARHGEF19, ARHGEF39, ARHGEF40, ARHGEF6, ARHGEF9, ARID5A, ARL4D, ARL6IP6, ARL8A, ARL9, ARMC2, ARMC5, ARMC7, ARNT2, ARSA, ARSD, ARSJ, ARSL, ASNS, ASPG, ASRGL1, ASTN2, ATAD3A, ATAD3C, ATF5, ATG5, ATG7, ATG9B, ATP10D, ATP11C, ATP13A2, ATP13A4, ATP2A1, ATP2A3, ATP6V0A2, ATP6V0E2, ATP6V1C2, ATP7B, ATP8B3, ATXN7, AVIL, AXDND1, AXIN1, B3GAT3, B3GNT3, B4GALNT1, B4GALT6, BABAM1, BACH2, BAIAP2L2, BAIAP3, BARD1, BARX1, BAX, BBLN, BBOF1, BBS1, BBS5, BCAM, BCAS4, BCAT1, BCL2L1, BCL6B, BCS1L, BDH1, BDNF, BEND6, BEST4, BET1L, BICRA, BIK, BIRC5, BLVRA, BMF, BOP1, BORCS6, BPIFB4, BRICD5, BRSK2, BSCL2, BTN2A2, BTN3A1, BTNL9, C10orf62, C12orf75, C13orf46, C19orf33, C19orf47, C1QL4, C1QTNF1, C1orf116, C1orf122, C1orf167, C1orf174, C1orf198, C1orf21, C1orf74, C2CD4C, C2orf72, C2orf76, C2orf81, C3orf18, C4B, C4BPA, C4orf50, C6orf58, C7orf25, C9orf43, CA10, CA11, CA13, CABLES2, CACFD1, CACHD1, CACNA1B, CACNA1D, CACNA1F, CACNA1G, CACNB3, CACNG3, CACTIN, CAGE1, CALHM3, CALM3, CALML4, CAMK2A, CAMSAP3, CAPN11, CAPN5, CARD9, CARF, CARM1, CARMIL2, CARNS1, CASKIN1, CASP9, CASTOR2, CASZ1, CATSPERE, CATSPERG, CBARP, CBS, CBX8, CC2D1A, CC2D1B, CCDC134, CCDC136, CCDC142, CCDC148, CCDC180, CCDC181, CCDC183, CCDC186, CCDC188, CCDC22, CCDC30, CCDC33, CCDC57, CCDC61, CCDC7, CCDC73, CCDC85B, CCDC87, CCDC88B, CCDC88C, CCDC9, CCN1, CCND2, CCNI2, CCNQ, CCT6B, CD163L1, CD177, CD22, CD2BP2, CD36, CD53, CD70, CD74, CDC123, CDC42BPB, CDH12, CDH24, CDH3, CDHR4, CDK14, CDK5R2, CDKN1A, CDKN2AIP, CDKN2D, CEACAM16, CEACAM19, CEBPA, CECR2, CEL, CELF4, CELF5, CENPA, CENPB, CENPO, CENPP, CEP250, CEP295NL, CEP85L, CERS4, CES3, CFAP184, CFAP251, CFAP410, CFAP418, CFAP43, CFAP45, CFAP54, CFAP58, CFAP68, CFAP70, CFAP73, CFAP97D1, CFP, CGAS, CGNL1, CHD5, CHFR, CHORDC1, CHPF, CHPF2, CHRNA3, CHRNA4, CHRNA5, CHRNB4, CHST13, CIAO3, CIB2, CIBAR1, CIC, CIITA, CILP2, CIMAP2, CITED4, CKMT1A, CLBA1, CLCC1, CLCN4, CLCN6, CLCNKA, CLCNKB, CLDN23, CLDN7, CLDND2, CLIC3, CLIC6, CLIP4, CMKLR2, CNBD2, CNFN, CNGB1, CNTNAP3, COG8, COL13A1, COL17A1, COL26A1, COL27A1, COL4A3, COL5A1, COL5A3, COL6A2, COL8A2, COMMD5, COMP, COPS9, COQ7, COX6B1, CP, CPA4, CPAMD8, CPED1, CPLX1, CPQ, CPT1C, CPTP, CPZ, CRACR2B, CRB2, CRELD1, CRIP1, CRK, CROCC, CROCC2, CRTC1, CRYBG2, CSF1, CSF1R, CSK, CSKMT, CSMD3, CSNK1G2, CSPG5, CT45A3, CTAGE6, CTAGE8, CTCFL, CTDP1, CTNND2, CTNS, CTSD, CTU1, CTU2, CTXN1, CUEDC1, CUTC, CXCL2, CXXC1, CYB561A3, CYB561D2, CYP20A1, CYP2C18, CYP2E1, CYP46A1, CYP51A1, CYREN, DAB2IP, DAPK3, DBNDD2, DBNL, DCAF11, DCDC1, DCN, DCPS, DCUN1D3, DCXR, DDRGK1, DDX39A, DDX60, DENND1B, DENND2B, DENND2C, DEPDC5, DGAT1, DGCR6L, DGKE, DGKI, DGKQ, DGLUCY, DHRS4, DHRS7, DHX34, DISC1, DISP1, DISP2, DLC1, DLG2, DLK2, DLL3, DLL4, DLX3, DMRTA2, DNAAF4, DNAH10, DNAH12, DNAH3, DNAH6, DNAH7, DNAH8, DNAJB14, DNAJC25, DNAJC30, DNAL4, DNM1, DNM3, DNMT3B, DNPH1, DOCK10, DOCK11, DOCK2, DOCK8, DOHH, DOK4, DOK7, DOLK, DPM2, DPYD, DRAXIN, DRC10, DRC9, DRGX, DRP2, DSC3, DSCAM, DSCAML1, DTX2, DTX3, DTX4, DUOX1, DUOX2, DUSP22, DUSP6, DUSP7, DUSP9, DYNLL2, DYRK2, DYSF, ECM2, ECSIT, EDA, EDN1, EEF1AKMT1, EFCAB11, EFCAB6, EFEMP2, EFHB, EFHD1, EFNA5, EFNB1, EFR3B, EGR2, EHD2, EIF5A2, EIPR1, ELAVL1, ELFN1, ELFN2, ELMOD3, ELN, ELOVL3, EMG1, EMILIN2, EMP3, ENDOU, ENKD1, ENOSF1, ENOX1, ENTPD5, ENTPD6, EOLA2, EPB41L1, EPB41L5, EPHA5, EPHB2, EPHX1, EPS15L1, EPS8L3, ERAP2, ERFE, ESPN, ESPNL, ETNK2, EVA1A, EXOC3L4, EXOC6, EYS, EZH2, F10, F2R, F8, FAAP100, FABP5, FADS2, FAM110A, FAM114A2, FAM117A, FAM120C, FAM124A, FAM171A2, FAM174B, FAM177B, FAM178B, FAM220A, FAM221A, FAM222A, FAM234A, FAM241B, FAM53A, FAM53B, FAM86B1, FAM89B, FAM9B, FANK1, FAR2, FASN, FBLIM1, FBLN2, FBRSL1, FBXL17, FBXL22, FBXO32, FBXW7, FCHO1, FDXR, FGD1, FGD3, FGFR4, FGFRL1, FGR, FHAD1, FHDC1, FHL1, FHOD3, FIGN, FIZ1, FJX1, FKBP10, FKBP2, FKRP, FLAD1, FLVCR2, FLYWCH1, FMNL3, FNDC7, FOSL1, FOXD1, FOXD4, FOXE1, FOXL2, FOXP2, FOXP4, FRAS1, FRMD4A, FRMD4B, FSD1, FST, FUCA2, FUOM, FUT1, FUT7, FXYD3, FZD1, FZD10, FZD2, FZD3, FZD7, FZD9, GAA, GABARAP, GABBR2, GAD1, GADD45A, GAGE12G, GAL, GALNS, GALNT12, GALNT15, GALNT16, GALNT3, GAMT, GANC, GAREM2, GARRE1, GAS2L1, GAS6, GATA2, GATA6, GATD3, GBA2, GBP3, GCAT, GCDH, GCGR, GCLM, GCNT1, GCNT3, GDF11, GDPD1, GDPD3, GDPGP1, GET4, GFI1, GFOD1, GFPT1, GGNBP2, GGPS1, GGT1, GHDC, GIPC1, GIPR, GIT1, GJA3, GJB5, GLB1L2, GLI2, GLP2R, GLRX5, GLS2, GM2A, GNA15, GNAL, GNAZ, GNB1L, GNMT, GOLGA6L9, GOLGA8O, GOLGA8R, GPATCH3, GPC1, GPC2, GPLD1, GPR151, GPR176, GPR3, GPR61, GPRC5B, GPSM1, GPT2, GRAMD2A, GRAMD4, GRAP, GRAPL, GRHL1, GRID1, GRIP1, GRIP2, GRK1, GRK3, GRK4, GRK6, GRM1, GSN, GSR, GSTM2, GSTO2, GSTZ1, GTF2H5, GTF2IRD2, GTPBP3, GYG1, H1-1, H2AC4, H2BC12L, H2BC14, H4C11, HABP4, HACL2, HAS3, HAUS7, HAVCR1, HBEGF, HDAC11, HDHD3, HEATR4, HEBP2, HECW2, HEMK2, HERC5, HES6, HEY1, HFE, HGH1, HHAT, HIC1, HIGD1A, HIRA, HKDC1, HMCN1, HMGCS1, HMX3, HNF1A, HNF4A, HNF4G, HOXA11, HOXA3, HOXA4, HOXA7, HOXB4, HOXB5, HOXC8, HOXD3, HPD, HPF1, HRAS, HSD11B2, HSD17B7, HSD3B2, HSPA2, HSPA5, HSPA6, HSPBP1, HTR1D, HTRA1, HTRA3, HUNK, HYAL1, HYAL3, IBA57, ICA1L, ICAM3, ICOSLG, IDH1, IDNK, IDO2, IDUA, IER5, IFFO1, IFFO2, IFI30, IFIT1, IFNLR1, IFT74, IGFBP1, IGFLR1, IGFN1, IGSF1, IGSF11, IGSF8, IKBKG, IL17RA, IL17REL, IL2RB, IMP4, INA, INAFM1, INAFM2, ING1, INHBE, INO80B, INPP4A, INPP4B, INPP5A, INPP5D, INPP5E, INPP5K, INSIG1, INTS11, IPO11, IPO13, IQCJ-SCHIP1, IQSEC2, IQUB, IRAK1BP1, IRF2BP1, IRS1, ISL1, ISM2, ISY1, ITGA10, ITGA2B, ITGA7, ITGB8, ITPK1, JAG1, JAKMIP3, JMJD7-PLA2G4B, JOSD2, JPH2, JPH3, KALRN, KANK3, KANK4, KATNA1, KATNAL2, KAZALD1, KAZN, KBTBD3, KCNC3, KCND3, KCNG3, KCNH4, KCNH5, KCNIP2, KCNIP3, KCNJ15, KCNK15, KCNMB4, KCNS3, KCNU1, KCTD17, KCTD6, KDM4D, KDM7A, KEAP1, KHDC1, KIAA0753, KIAA0930, KIAA1549L, KIAA1614, KIF17, KIF18B, KIF21B, KIF26B, KIF2C, KIF4B, KIF9, KLC3, KLC4, KLF16, KLF2, KLF8, KLHDC7B, KLHDC8B, KLHL15, KLHL21, KLHL25, KLHL30, KLHL31, KLHL36, KLLN, KLRD1, KMT5C, KNDC1, KPNA7, KPTN, KRABD3, KRCC1, KREMEN2, KRT81, KRT83, KRT86, KRT9, KYAT1, L3MBTL3, LAD1, LAMA2, LAMA4, LAMC2, LAPTM5, LARGE2, LASP1NB, LAT2, LBX2, LCNL1, LDLRAD4, LEKR1, LGI3, LGR6, LHPP, LHX2, LHX4, LHX6, LIPH, LLPH, LMF1, LMTK3, LNP1, LONRF2, LPAR2, LPIN1, LPL, LPXN, LRATD2, LRFN3, LRP3, LRP8, LRRC1, LRRC14, LRRC2, LRRC20, LRRC27, LRRC32, LRRC37A3, LRRC39, LRRC45, LRRC47, LRRC49, LRRC56, LRRC73, LRRC75A, LRRC75B, LRRC8B, LRRC8E, LRRN4, LRTM3, LSM4, LSMEM2, LTBP2, LTBP4, LTF, LTK, LTO1, LURAP1L, LY6E, LYG1, LYN, LYNX1, LYPD6B, LYPD8, LYPLA2, LYRM4, LYSMD2, LYSMD4, LZTR1, LZTS3, MAB21L4, MAD2L1BP, MAEA, MAG, MAGI2, MAL2, MAMDC2, MAMDC4, MAN1C1, MAN2B1, MANEAL, MANSC1, MAP1A, MAP1LC3A, MAP3K10, MAP3K13, MAP3K15, MAP3K5, MAP4K1, MAPK10, MAPK13, MAPK8IP1, MAPT, MARCHF1, MARCHF10, MARCHF9, MASP1, MAST3, MAST4, MBD3, MBOAT7, MBP, MCAT, MCC, MCIDAS, MCRIP1, MCRS1, MCTP1, MDGA1, ME2, MED12L, MED26, MED27, MEIS3, MELTF, MESD, MESP2, METRNL, METTL21A, MEX3A, MEX3B, MFGE8, MGAT5B, MGMT, MIB2, MICAL1, MICALL1, MICB, MIEF2, MIER3, MIMS2, MISO1, MKS1, MKX, MLC1, MLLT6, MLXIPL, MMP24, MNX1, MOB2, MORN1, MORN4, MOSPD3, MPND, MPP2, MPP4, MPV17L2, MROH7, MRPL12, MRPL23, MRPL34, MRPL52, MRPS17, MRPS28, MS4A7, MSI1, MSMO1, MSRB3, MSX1, MSX2, MTARC1, MUC12, MUC17, MUC5B, MUL1, MUTYH, MVD, MX1, MXD4, MYH10, MYH14, MYH3, MYL5, MYLIP, MYO15A, MYO18A, MYO7B, MYOM3, MYT1, MYT1L, NAA10, NABP2, NALCN, NALF1, NANOS1, NARS2, NAT1, NAT14, NAT16, NATD1, NBPF11, NBPF3, NBPF6, NDOR1, NDRG1, NDRG4, NDUFC2, NDUFS7, NECAB2, NECTIN1, NECTIN2, NEGR1, NEK5, NEURL1, NEUROG2, NFATC1, NFE2, NFKBIE, NIBAN1, NINJ1, NINL, NKX2-1, NKX3-2, NLE1, NLRC5, NLRX1, NME2, NMNAT1, NMNAT3, NNMT, NOD2, NOL4L, NOL6, NOP2, NOS1AP, NOS2, NOS3, NOSIP, NOTUM, NOVA2, NOXA1, NPEPL1, NPHS1, NPIPB6, NPIPB9, NPL, NPR2, NPRL3, NPTXR, NRG1, NRG2, NRGN, NRK, NRP1, NRXN3, NSDHL, NSMCE3, NT5DC3, NT5M, NTN1, NTSR1, NUAK2, NUBP2, NUCB1, NUCB2, NUDT17, NUDT18, NUFIP1, NUMBL, NUPR1, NUTM2A, NUTM2G, NXPH3, OAS2, OASL, OCA2, OCLN, ODAD4, OGFOD3, OLFML2B, ONECUT3, OPLAH, OPRL1, ORAI2, ORMDL3, OSGIN1, OSR2, OTUB2, OTUD1, OVCH1, OXCT2, OXTR, P2RX5, P2RX6, P2RY6, P3H3, PABPC1L, PADI3, PAFAH2, PAGR1, PALM, PALM2AKAP2, PALM3, PAMR1, PANX2, PARP10, PAX5, PAXX, PBDC1, PBLD, PCBP3, PCBP4, PCDH7, PCDHB15, PCDHGA1, PCDHGB7, PCGF3, PCLO, PCOLCE, PCSK1, PCYT2, PDCD2, PDE4B, PDE5A, PDE6D, PDE7B, PDGFRA, PDLIM2, PDP1, PDSS1, PDZD9, PDZK1, PEG10, PELI3, PELP1, PEX11A, PEX12, PEX6, PFKFB1, PFKFB3, PGAP3, PGBD4, PGBD5, PGGHG, PHACTR3, PHETA1, PHEX, PHF21B, PHF7, PHGDH, PHLDA3, PHLDB1, PHLDB3, PHYHIP, PI16, PIK3C2G, PILRA, PIM2, PIMREG, PIN1, PIP4P2, PISD, PITX1, PITX2, PJA1, PKD2, PKIB, PKIG, PKN3, PKP2, PLA2G3, PLA2G4A, PLA2R1, PLAT, PLB1, PLBD1, PLCB2, PLCD1, PLCG2, PLCH2, PLD2, PLEKHA4, PLEKHF1, PLEKHG1, PLEKHG3, PLEKHG5, PLEKHH1, PLEKHH2, PLEKHO1, PLEKHO2, PLPP3, PLPP6, PLPP7, PLPPR2, PLS1, PLXNA3, PLXNB1, PMEPA1, PMFBP1, PNCK, PNKD, PNKP, PODNL1, POFUT3, POGLUT3, POLD4, POLN, POLR1F, POLR3H, POP4, POR, POTED, POTEJ, POU2F3, POU3F2, POU5F2, POU6F1, PPARGC1B, PPFIA3, PPFIBP2, PPIL6, PPM1J, PPP1R37, PPP1R3F, PPP1R3G, PPP1R9A, PPP2R2B, PPP2R2C, PRDM12, PRDM15, PRDM8, PRELID3A, PRG2, PRG4, PRH1, PRICKLE1, PRIMPOL, PRKCB, PRKCG, PRKD1, PRKG1, PRKG2, PRKX, PROB1, PROM2, PRR14, PRR5, PRR7, PRRT3, PRRX2, PRSS56, PRUNE2, PRX, PSEN2, PSG11, PSG3, PSG5, PSG6, PSG9, PSPN, PSRC1, PSTPIP2, PTCH2, PTDSS2, PTGER4, PTGES3L, PTHLH, PTK7, PTOV1, PTPN18, PTPN9, PTPRD, PTPRO, PTRH1, PUF60, PXMP2, PXN, PXYLP1, PYGO1, PYGO2, QDPR, QRICH2, R3HCC1, R3HDM4, RAB24, RAB32, RAB36, RAB3IP, RAB40B, RAB4B, RABEP2, RAC3, RAD54B, RAD9A, RAD9B, RALGPS1, RAPGEF1, RARRES2, RASA4B, RASEF, RASGRP3, RASSF2, RASSF5, RAVER1, RBKS, RBM19, RBM20, RBPMS, RBPMS2, RDH16, RECK, RECQL4, REEP1, REM2, RFLNB, RFNG, RFX1, RGCC, RGS14, RGS17, RGS3, RHBDF2, RHBDL1, RHBDL2, RHBDL3, RHEBL1, RILPL1, RIMBP3, RIMBP3B, RIMKLA, RIMS4, RIN3, RIOX1, RIPOR3, RITA1, RNASEH2A, RND3, RNF157, RNF185, RNF2, RNF24, RNFT2, RNPEPL1, ROBO3, ROM1, RORA, RORB, RPH3AL, RPL39L, RPP14, RPP25L, RPS28, RPS6KA2, RPS6KA4, RPS6KA5, RRS1, RTKN2, RTN4R, RTP3, RUMY2, RUNX1T1, RUNX2, RUNX3, RXFP1, RYR1, RYR2, S100A14, S100A2, S1PR2, S1PR3, SACK1D, SACK1F, SAE1, SAMD10, SAMD13, SAMSN1, SAP30, SARDH, SARM1, SARS2, SATB1, SAXO4, SBF1, SBNO2, SCAMP4, SCAMP5, SCARF2, SCART1, SCN8A, SCNN1D, SCRIB, SDC1, SDC3, SDCBP2, SDF2L1, SDHAF2, SDSL, SEC11C, SEC13, SEC24D, SEC31B, SEC61A2, SECTM1, SEL1L3, SELENBP1, SELENOO, SEMA3A, SEMA3D, SEMA3G, SEMA6A, SEMA6B, SEMA6C, SENP8, SERINC5, SERP1, SERPINB7, SERPINC1, SERTAD1, SESN2, SESN3, SFI1, SFXN4, SFXN5, SGIP1, SGK2, SH2B2, SH2D3C, SH2D5, SH3BGR, SH3BP5L, SH3PXD2B, SH3RF2, SH3RF3, SH3TC1, SH3TC2, SHC3, SHC4, SHE, SHISA2, SHOX2, SHPK, SHROOM1, SIGLEC10, SIK1, SIK3, SIL1, SIPA1L2, SIRT5, SIRT6, SIVA1, SIX2, SIX4, SIX5, SKIC2, SKOR1, SLC10A4, SLC12A3, SLC12A5, SLC16A13, SLC17A5, SLC17A7, SLC1A1, SLC22A1, SLC22A23, SLC22A5, SLC25A10, SLC25A19, SLC25A21, SLC25A25, SLC25A33, SLC26A11, SLC27A2, SLC27A4, SLC29A2, SLC29A3, SLC2A4, SLC2A5, SLC34A2, SLC35A4, SLC35E4, SLC39A11, SLC39A13, SLC39A4, SLC3A1, SLC45A3, SLC45A4, SLC49A3, SLC4A11, SLC51B, SLC5A10, SLC5A12, SLC66A1, SLC6A17, SLC6A19, SLC6A7, SLC71A1, SLC75A1, SLC7A11, SLC7A8, SLC9A3, SLC9A5, SLCO1B3, SLCO3A1, SLIT2, SLITRK1, SLITRK5, SMAD6, SMAGP, SMC1B, SMIM7, SMPDL3A, SMUG1, SMYD5, SNAPC1, SNAPC2, SNCG, SNED1, SNORC, SNX18, SNX22, SOBP, SOCS1, SOCS2, SOCS6, SORBS3, SORCS1, SORL1, SOX11, SOX12, SOX4, SOX6, SOX7, SP140L, SP6, SP7, SP9, SPACA6, SPATA1, SPATA24, SPATA25, SPATA2L, SPATA6, SPATS2L, SPDEF, SPEF2, SPEG, SPHK2, SPINDOC, SPINK5, SPOUT1, SPRED1, SPRY2, SPRYD4, SPSB2, SPTBN4, SPTBN5, SQLE, SREBF1, SRF, SRM, SRRM3, SS18L1, SSC4D, SSC5D, ST3GAL1, ST3GAL2, ST3GAL3, ST6GAL1, ST6GALNAC4, ST7L, ST8SIA6, STAG1, STARD10, STARD4, STARD6, STARD8, STARD9, STAT4, STIMATE, STK11, STK35, STMN2, STOX1, STRA6, STRC, STX5, STXBP5, STXBP6, SUFU, SUGCT, SULF1, SULT2B1, SUMO3, SUOX, SUSD1, SUV39H1, SVOP, SYCE2, SYN1, SYNGAP1, SYNGR1, SYNM, SYNPO2L, SYNRG, SYT11, SYT15, SYTL2, SYTL3, TACC2, TACR1, TADA2A, TAF15, TAF1C, TAF3, TAF4, TALDO1, TAP2, TARBP2, TAS1R3, TAS2R4, TBC1D10A, TBC1D17, TBC1D19, TBC1D2B, TBC1D3C, TBC1D3D, TBC1D3E, TBC1D3L, TBC1D9, TBCE, TBKBP1, TBR1, TCEAL3, TCEAL4, TCF20, TCF7, TCHP, TCP11, TDRD10, TDRD3, TEAD3, TEDC2, TENM2, TENT5B, TENT5C, TEPSIN, TERT, TEX19, TEX55, TFAP2E, TFEB, TGFA, TGFB2, TGFB3, TGM1, THADA, THAP10, THAP3, THAP8, THBS4, THOP1, THRB, THTPA, TIAM2, TIGD3, TIGD6, TIMP1, TJP1, TJP2, TJP3, TK2, TKFC, TLCD1, TLCD3B, TLE2, TLE3, TLR3, TLX3, TM4SF4, TM6SF1, TM7SF2, TM9SF1, TMC6, TMC7, TMC8, TMEM102, TMEM109, TMEM132B, TMEM151A, TMEM160, TMEM170A, TMEM170B, TMEM175, TMEM177, TMEM178A, TMEM192, TMEM200B, TMEM219, TMEM225B, TMEM266, TMEM269, TMEM38A, TMEM51, TMEM53, TMEM59L, TMEM79, TMEM8B, TMEM92, TMEM97, TMOD2, TMPRSS11D, TMPRSS7, TMPRSS9, TMT1A, TMUB1, TNC, TNFRSF14, TNFRSF1B, TNFSF12, TNFSF14, TNFSF15, TNK2, TNNT2, TNRC6C, TNS2, TNXB, TOGARAM2, TOLLIP, TOM1, TOM1L2, TOP6BL, TOX3, TPCN2, TPPP3, TPRN, TRABD, TRADD, TRANK1, TRAPPC14, TRAPPC6A, TRDMT1, TRIB3, TRIM16, TRIM2, TRIM3, TRIM46, TRIM6, TRIM62, TRIM7, TRMT2A, TRMT2B, TRMT61A, TRPM2, TRPM3, TRPV1, TRPV2, TRPV3, TSACC, TSGA10, TSNARE1, TSPAN1, TSPAN10, TSPAN14, TSPAN18, TSPAN4, TSPAN8, TSPAN9, TSPYL4, TSSC4, TST, TTC23L, TTLL1, TTLL6, TTLL7, TTN, TUBB2A, TUBB2B, TUBB4A, TUBGCP5, TWIST2, TXNDC12, TXNL4B, TYSND1, TYW1B, TZMP1, UBE2Q2, UBE2S, UBIAD1, UBTD1, UCK1, UCKL1, UCN, UFSP1, ULBP3, UNC45B, UNC5B, UNC5CL, UPK1B, UQCC3, USF3, USP18, USP38, USP45, USP46, UST, VAMP1, VARS1, VASH2, VAV1, VCAN, VEGFB, VIPR1, VIPR2, VIT, VKORC1, VPS33B, VPS51, VPS54, VPS9D1, VRK2, VSIR, VWA1, VWF, WDR31, WDR37, WDR4, WDR72, WDR86, WDR88, WDR97, WFS1, WIZ, WNK4, WNT11, WNT2B, WNT4, WNT7B, WTIP, WWC3, XAGE2, XDH, XYLB, XYLT2, YJEFN3, YPEL4, YTHDC1, ZBTB18, ZBTB42, ZBTB46, ZBTB7B, ZBTB7C, ZC3H10, ZC3H11A, ZC3H3, ZDHHC11, ZDHHC14, ZFAND2A, ZFAND2B, ZFAND4, ZFAND5, ZFP36, ZFP41, ZFP69, ZFPM1, ZFR2, ZFYVE26, ZG16B, ZIC5, ZKSCAN5, ZNF114, ZNF16, ZNF18, ZNF184, ZNF212, ZNF213, ZNF219, ZNF221, ZNF222, ZNF250, ZNF275, ZNF296, ZNF30, ZNF316, ZNF32, ZNF322, ZNF335, ZNF341, ZNF362, ZNF365, ZNF395, ZNF428, ZNF429, ZNF438, ZNF440, ZNF442, ZNF444, ZNF467, ZNF469, ZNF48, ZNF488, ZNF513, ZNF517, ZNF524, ZNF556, ZNF571, ZNF574, ZNF580, ZNF581, ZNF613, ZNF614, ZNF618, ZNF628, ZNF668, ZNF672, ZNF695, ZNF71, ZNF716, ZNF724, ZNF736, ZNF737, ZNF74, ZNF76, ZNF768, ZNF772, ZNF773, ZNF777, ZNF787, ZNF792, ZNF81, ZNF816, ZNF821, ZNF831, ZNF846, ZNF862, ZNF99, ZNRD2, ZNRF3, ZP3, ZSCAN12, ZSCAN22, ZSCAN26, ZSCAN31, ZSWIM3, ZSWIM4, ZSWIM5, ZXDA
